Paper: PMC6916463
Source: Rummagene, which extracts columns of genes from supplementary tables. Genes are given as human symbols even where the study used another organism, and not in the table's order.

Column: 13321_2019_402_MOESM2_ESM.xlsx-Table_S2-Unnamed_9
Caption: of side effect labels for each drug could be found at the (Additional file **2**)  Additional file 2. Additional tables
Genes (977): EPHA3 RRAGA GATA2 SLC35F2 ARNT2 PYGL PRR15L HSD17B10 SPR FASTKD5 IKBKB ACOT9 SCCPDH PSME1 HSD17B11 POLB MYBL2 UBE2L6 ORC1 MAP7 HDAC2 TGFB3 HOXA10 NIT1 GPATCH8 ATP11B CTNNAL1 CFLAR ZFP36 C5 SH3BP5 NENF STAP2 LRRC41 GAA CISD1 DUSP14 BACE2 TMEM109 STX1A IKBKE TCTA FZD7 TBPL1 RTN2 POLR2I HLA-DMA UBR7 GNAS PARP1 SPAG4 CD40 GSTM2 DPH2 GOLT1B MKNK1 FBXO7 ENOSF1 TICAM1 ISOC1 POLG2 SIRT3 PLEKHJ1 MINDY1 DRAP1 AMDHD2 VAV3 HMGA2 EML3 RAE1 TJP1 PCM1 DNMT1 GTF2E2 TBC1D31 GRN PTPRK CYCS METRN RFC5 ICAM3 FAT1 E2F2 NMT1 SUPV3L1 PGAM1 CRELD2 TCTN1 ST3GAL5 ABCB6 CEBPD CXCR4 TRIM13 ATP6V0B TRAK2 PDGFA ABHD6 SLC35A1 CRTAP PTGS2 MRPL19 ELP1 CAB39 RPP38 SMC3 EGF CCNE2 RFC2 SMARCD2 C2CD2L PAK1 ADH5 MSH6 TFDP1 PPP2R5E PRPF4 PRCP MTFR1 PPP2R5A PARP2 PPIE KCNK1 TXNRD1 HERPUD1 ADAM10 IFNAR1 PSMB10 NUP133 GNAI1 PTPN6 CCDC92 ELAC2 ADO BCL7B TXLNA TMCO1 PPARD PDS5A GFPT1 HMGCR EBP HOMER2 COG7 CCND3 SORBS3 KIT DDX42 MBNL1 EIF4EBP1 MBNL2 HACD3 SCARB1 PLA2G4A ALDH7A1 MAP3K4 ITFG1 CDC45 TUBB6 CCNA2 IKZF1 CEBPZ C2CD2 NPEPL1 HMOX1 ENOPH1 LRP10 EIF5 FGFR4 ZNF586 PROS1 DUSP4 SOX2 ANO10 NIPSNAP1 MBTPS1 AXIN1 CBR3 CSNK2A2 CYTH1 FOXO3 IGFBP3 PHKB PLSCR1 MAN2B1 BLTP2 PDLIM1 RPN1 PRKAG2 MVP CHN1 TP53BP1 SMC4 TGFBR2 RPA1 RNMT TCEA2 ITGAE NFIL3 PLEKHM1 UTP14A SUV39H1 CLSTN1 UBE3B ZNF451 CD58 IDE PHKA1 CORO1A RAI14 P4HTM ZNF274 NFE2L2 TBP HERC6 HIF1A DNM1L STXBP1 SPTLC2 POLE2 SPEN SLC75A1 LYN DIPK1A SHC1 C2CD5 TENT4A DUSP3 PHKG2 SSBP2 CRKL PCBD1 FDFT1 HS2ST1 NISCH MAT2A WASHC5 ATP1B1 GADD45B JMJD6 TOR1A CDCA4 MYLK AGL TIPARP CHEK1 HSPA4 CDKN2A NUDCD3 HSPD1 ERBB3 FOSL1 CIAPIN1 CLPX HMG20B TBC1D9B CTNND1 CIAO3 CCNB2 VDAC1 PRSS23 BID CDK7 SNCA LGMN NUP62 TCFL5 RHEB S100A13 HPRT1 KLHL21 PIK3CA MLEC DNAJB2 RBM15B CHIC2 TLCD3A AARS1 TIAM1 NUSAP1 CHAC1 BPHL DNAJB1 EPN2 TERF2IP LSR PCMT1 DDX10 PSME2 DECR1 CIRBP BIRC5 VAPB NRAS HDGFL3 FYN GSTZ1 PLA2G15 AURKA PGM1 XPNPEP1 GARRE1 HSPA8 MCUR1 COPB2 NCK2 STK25 EDEM1 TSPAN6 SCAND1 SPAG7 B4GAT1 WFS1 CHEK2 SHB EIF4G1 SNAP25 MMP2 BECN1 TOMM34 BTK PEX11A PAICS MAPK13 DHX29 IGF2BP2 GNB5 LOXL1 SENP6 TEX10 CASP2 EXOSC4 POLD4 SYNGR3 HEBP1 VAT1 ITGB1BP1 RBM6 ADAT1 GNAI2 NFATC3 ALDOC SGCB PIGB TRIB1 WASF3 HSPB1 PSIP1 APOE AKT1 SKIC8 ITGB5 POLR2K SLC25A4 CTSD EPB41L2 FAH ANKRD10 FCHO1 DDR1 DSG2 CASP10 RPS6 NPDC1 TPD52L2 RRP12 USP22 USP7 KDM5A SCYL3 EPHB2 PLK1 GMNN CCNF RUVBL1 LAP3 XPO7 CDK1 UBE2A GALE PIK3R3 CEP57 MIF CEBPA FHL2 CDK19 NUDT9 IER3 HK1 MYL9 PTPN1 NCAPD2 DERA INTS3 SMARCA4 MRPS16 LPGAT1 KDELR2 CARMIL1 FOXJ3 PPP1R13B SLC25A14 SMAD3 ID2 CETN3 STUB1 VGLL4 BAX ERBB2 PPP2R3C WDTC1 RAD51C FGFR2 USP1 JUN UBE2C CENPE TIMP2 G3BP1 SLC5A6 TCERG1 GNA11 CDKN1B ABHD4 MAPKAPK3 FAS TNIP1 KLHDC2 RAB31 KLHL9 STMN1 HADH KIF5C PSMD9 DFFA HLA-DRA SNX6 PAX8 FAIM BAG3 CGRRF1 CTTN GFOD1 KTN1 NFKB2 MRPL12 XBP1 SRC SOCS2 CHERP DMTF1 TIMM17B ACD PXN CXCL2 HAT1 GNPDA1 PRUNE1 MYCBP INPP1 DNAJA3 ERO1A PCCB CYB561 FKBP14 BDH1 TARBP1 COASY MAP4K4 LIG1 IQGAP1 BNIP3 DCTD PACSIN3 ACAT2 CHMP4A NUP85 NUCB2 PPOX NFKBIA PLSCR3 BRCA1 PTPRC DNMT3A CLIC4 SPP1 IARS2 RPS5 UFM1 ETFB MAPK1IP1L PLP2 KAT6B CDC42 LSM6 PAFAH1B1 RPS6KA1 ARHGEF2 PSMD10 GTPBP8 RAB11FIP2 STXBP2 RRS1 VPS72 NT5DC2 SYK IFRD2 ZBTB35 MYCBP2 MLLT11 KDM3A CCND1 NOL3 PRR7 MYO10 GABPB1 PPARG ASCC3 PCK2 EAPP CDK6 CCL2 DCUN1D4 BLMH TMED10 TLK2 IGF1R FPGS SUZ12 YME1L1 DYRK3 KAT6A SOX4 FBXO21 NGRN NR3C1 PSMD4 DNTTIP2 PTPRF TESK1 PHGDH PRAF2 CDK4 MPC2 ZW10 MTF2 ILK IL4R ZNF589 SKIC2 CASK RASA1 GRWD1 MALT1 TMEM97 CPNE3 JADE2 KHDC4 ARHGEF12 SMC1A SMNDC1 EED EZH2 EGFR KIFBP KEAP1 MAPK9 ARHGAP1 HOXA5 PNKP UBE2J1 FIS1 SLC1A4 CALM3 COL1A1 LYPLA1 ARFIP2 CDK5R1 MTHFD2 NOTCH1 ZNF395 SLC25A13 UBE3C PDHX LAMA3 SQOR ADI1 ATMIN RSU1 IL1B SATB1 RNF167 BLVRA AKAP8L HMGCS1 ADGRE5 MAPKAPK2 ICMT APPBP2 NUP88 MICALL1 DMAC2L ADRB2 CDKN1A SYNE2 RRP8 TSKU PUF60 USP14 COPS7A NFATC4 SCRN1 STIMATE GLRX WDR7 ABCF1 ST7 DNM1 PRKCQ CAT NOS3 ECD BAD CCNH CALU TRIB3 ZDHHC6 CDC20 CNDP2 CASP7 CSNK1E GDPD5 CBR1 CRK NCOA3 SLC2A6 TIMM22 RAD9A IGF2R FOXO4 PSMB8 REEP5 HES1 PIH1D1 PPIC RNH1 CNOT4 P4HA2 PCNA RALGDS MELK CD44 ABL1 NFKBIB NOLC1 SMARCC1 OXSR1 TOMM70 SYPL1 ACAA1 NPC1 PYCR1 FAM20B NVL MNAT1 TRAPPC3 AKAP8 MEST GRB7 SFN MAP2K5 GLI2 UGDH NFKBIE EVL HTRA1 POLR1C ZMIZ1 RHOA SLC27A3 S100A4 STAT1 H2AZ2 PSMG1 TRAM2 PTPN12 KCTD5 TXNDC9 GRB10 IL13RA1 STK10 MUC1 ST6GALNAC2 HDAC6 RNPS1 PAFAH1B3 PLOD3 ME2 EPRS1 POP4 CREB1 PIK3C3 FKBP4 COQ8A MCM3 RBKS NOSIP MAMLD1 DNAJB6 TPM1 LIPA PTK2B TOP2A SNX13 SLC25A46 ELAVL1 DAG1 TLR4 TOPBP1 BAMBI PSRC1 PRKCD TATDN2 RPL39L TCEAL4 COG4 DNAJC15 MCOLN1 FSD1 INPP4B ALAS1 SPRED2 VPS28 ARPP19 ANXA7 KIF2C NPRL2 NRIP1 GFUS ETV1 CRYZ CBLB ELOVL6 ABCC5 FEZ2 PGRMC1 CCNB1 RAB21 GPC1 PNP RAB4A MYC RBM34 TIMM9 RRP1B WASHC4 ABCF3 ASAH1 EXT1 CASC3 SLC11A2 MTA1 PAN2 ARL4C GPER1 PKIG CHMP6 NCK1 ATP6V1D HTATSF1 RGS2 BHLHE40 TRAPPC6A BMP4 RALB TWF2 CSRP1 CHP1 IPO13 BCL2 SLC37A4 RFX5 NR2F6 DENND2D DHDDS PTK2 GHR ACBD3 TSC22D3 CSNK1A1 BZW2 YKT6 TBX2 ACLY KDM5B LRPAP1 COL4A1 TM9SF3 DLD HEATR1 PMAIP1 ATP2C1 PIK3C2B PAK4 PIP4K2B LPAR2 PIK3R4 TERT WIPF2 SNX7 KIF20A ZMYM2 SCP2 MAST2 ATG3 ICAM1 PLCB3 APP NET1 DDB2 USP6NL GNA15 IGHMBP2 CEMIP2 HSPA1A RPA3 AURKB GAPDH PSMF1 DCK RAB27A HOOK2 CCDC85B KIAA0753 STX4 RALA CAMSAP2 ZNF318 YTHDF1 COG2 TLE1 RAP1GAP KIF14 FBXO11 TMEM50A DFFB TXNL4B BUB1B PRKCH DUSP11 PSMD2 SLC35A3 ARID5B ETS1 LAGE3 CCNA1 RB1 TFAP2A CPSF4 LGALS8 PDIA5 MEF2C BNIP3L CCP110 DAXX SQSTM1 MSRA PWP1 DUSP6 UBQLN2 SACM1L CLTB NR1H2 SERPINE1 LBR STAT3 RFNG TBXA2R TRAP1 LSM5 CDC25B CREG1 CLTC SKP1 FZD1 SLC35B1 ECH1 INSIG1 TES TSPAN3 OXCT1 CTSL CANT1 ATF1 PAK6 TSEN2 MTERF3 EDN1 ATF5 RXYLT1 PRKACA PXMP2 NSDHL CDH3 MAPKAPK5 ADGRG1 CDC25A PRKX BLCAP MBOAT7 PLS1 FBXL12 SPTAN1 GLOD4 DUSP22 H2BC21 EFCAB14 ARID4B DDIT4 MACF1 SDHB CDK2 FUT1 BIRC2 ALDOA CSK DYNLT3 PECR TP53 CAST APBB2 CERK DHRS7 AKR7A2 RPA2 RPIA TRIM2 SPDEF HYOU1 STAMBP PFKL ATF6 TM9SF2 CASP3 MOK PMM2 FOS MRPS2 EBNA1BP2 MMP1 LYRM1 MPZL1 TSPAN4 NUP93 CD320 STAT5B TP53BP2 CCDC86 GADD45A CNPY3 SNX11 PAF1 THAP11 PIN1 OXA1L EGR1 SESN1 FRS2 NNT GATA3 GTF2A2 TIMELESS H2BC12 RAC2 CAPN1 RELB GET1 TNFRSF21

Column: 13321_2019_402_MOESM2_ESM.xlsx-Table_S8-Unnamed_9
Caption: of side effect labels for each drug could be found at the (Additional file **2**)  Additional file 2. Additional tables
Genes (24): JADE2 POLE2 PHGDH PPARG PLCB3 RRS1 CREB1 SATB1 MEF2C GPATCH8 FBXO11 TGFBR2 DAXX ADI1 PRKCH SLC1A4 CDK6 GHR SRC SPP1 RASA1 MYLK NUP133 CEBPD
